Paper: PMC4317859
Source: Rummagene, which extracts columns of genes from supplementary tables. Genes are given as human symbols even where the study used another organism, and not in the table's order.

Column: cas0105-1040-SD2.docx-0-Kinase_1
Caption: The selective kinase inhibition of S-222611 was further confirmed in profiling with 107 kinases (**Table S1**)
Genes (78): NTRK3, IGF1R, FLT1, PTK2B, PTK6, PDK1, DAPK1, MAPKAPK2, PTK2, SRM, KDR, FES, LCK, PKD2, BLK, FGFR2, ALK, FGFR1, MAPK8, FRK, ROCK1, ITK, ERBB2, PHKG1, TYRO3, TYK2, ZAP70, FLT3, FYN, TEC, EGFR, TEK, MAP3K5, FLT4, KIT, MST1R, CSF1R, JAK2, BTK, TXK, MATK, ERBB4, NEK2, RET, DDR2, JAK3, JAK1, HCK, SYK, INSR, LTK, CIT, INSRR, FGFR4, CHEK1, MET, SRC, MUSK, AKT2, AXL, SRPK1, CHEK2, MERTK, NTRK1, PIM1, TNK2, TTK, TNK1, RAF1, CSK, BMX, RPS6KA3, FER, IRAK4, ROS1, FGFR3, FGR, NTRK2
